Paper: PMC9465592
Source: Rummagene, which extracts columns of genes from supplementary tables. Genes are given as human symbols even where the study used another organism, and not in the table's order.

Column: fbioe-10-869111.nxml--Code_3
Caption: writer (Urbano, 2013) and synthesized (Eurofins Genomics, Germany). The encoding schema is given in **Table 1**  Translation table for DNA storageGTAATGAGTGACGCAAGCACG
Genes (5): GCA, AGT, GLS, DOCK11, ITGA2B
